Paper: PMC12719776
Source: Rummagene, which extracts columns of genes from supplementary tables. Genes are given as human symbols even where the study used another organism, and not in the table's order.

Column: mmc2.docx-0-Antibody
Genes (5): BDNF, CREB1, GAPDH, MBP, MPZ
